Paper: PMC11330932
Gene lists read by software from the paper's tables and supplementary files (Rummagene). Names were converted to human gene symbols, whatever the organism studied; row order is not kept.

Column: mmc1.docx-11-Primers
Genes (5): CD24, CD44, GAPDH, POU5F1, SOX2
